Paper: PMC4308692
Source: Rummagene, which extracts columns of genes from supplementary tables. Genes are given as human symbols even where the study used another organism, and not in the table's order.

Column: v1.xml-Table_2A-SYMBOL
Genes (35): TPTE PROZ BACH1 DNAJC15 KCTD1 SLX9 KCNJ15 KRTAP13-4 DNMT3L STS IFT88 CTAGE1 GPR12 ENOSF1 AR NLGN3 ATP4B KCTD12 KRTAP19-5 APCDD1 TMPRSS3 DSC1 RAI2 MAGEA9 SETD4 KRTAP11-1 RRP1B PABPC3 METTL4 SERPINB5 RWDD2B SOHLH2 CXADR CNMD KRTAP15-1
